Paper: PMC8221021
Gene lists read by software from the paper's tables and supplementary files (Rummagene). Names were converted to human gene symbols, whatever the organism studied; row order is not kept.

Column: NIHMS1710525-supplement-Table_S2.xlsx-Gene-Uni-Module-Gene_Symbol
Caption: modules, microglia/endothelial cells (C10 module), astrocytes (C8 module), and oligodendrocytes (C5 module) (Figure 2B; **Table S2**)
Genes (1962): DNAJB1 GPM6A CRYZ PPP3R1 ATP2B2 LHPP PRCP COPG1 MICOS13 ELOC ATP1B3 SYNE1 HMOX2 DNPH1 SLC25A5 CD59 TAGLN3 GNB3 MCTS1 PKIA TMED10 DCLK2 GMPPB CCT2 PREP NECAP1 ACACA PURA ATP5F1B CUL2 ENO2 ATXN10 PRUNE2 CNPY2 CFL1 AKR1B1 CAVIN2 HEBP1 NCALD PACS1 CAPN1 CMPK1 DPYSL2 NT5C VPS51 NDUFS6 TMEM35A LLGL1 ACAA2 U2AF2 SYT12 DBI GSTM3 GNG7 NHERF1 B2M SULT4A1 PRPSAP1 RAP1GAP2 KRT10 SCG3 HAPLN1 SCARB2 PRDX3 TSNAX ENSA TNPO2 ARMC1 HACD3 ARL8A MAP7D1 CAT HSPA1B AFG3L2 TRIM2 UBE2O MT1E RIDA SLC25A27 GABARAPL2 PIP4K2C SCN2A EIF2S3 ATP6V1D UGGT1 ISOC2 SLC7A14 DBNL XPO7 BCAP29 SLC7A5 SRSF7 DNAJB2 TAOK1 YWHAG SNCB BCS1L MBOAT7 CCT5 LMNA ACTR2 RTCA CSPG5 TMEM109 ATOX1 BSG HIP1R CAMK2G DDAH2 KCNIP4 SLC9A1 SPRYD4 RPL27 SORBS1 KIF5C TUBA8 MMS19 CRABP1 MT-CO3 PSMA5 SLC6A11 PLCG1 LMAN1 VAMP2 CSRP1 NOVA1 GNAZ RAB4B GPRC5B RPS4X GRIA2 MT3 NNT PEF1 MT2A NID1 SPTBN2 CAB39L COPS6 PSMD1 ACAA1 PFKFB2 PEA15 KRT9 MT-CO2 RTN4 MYH10 DLG4 HEXB GDA PITRM1 PSMD4 TESC CTSZ FMNL2 FUNDC2 SF3A3 TRAPPC10 TPI1 SDR39U1 ACOT2 NAPA HYCC2 HP1BP3 UBA5 VPS26A PRKCE MBP FAM3C CTNND1 RPS7 LANCL1 STK32C PMP2 PSMA3 ABHD12 TUFM RAP2A RPL10 SLC25A11 SNAP91 TMED9 COQ5 PTMA PFN1 TIMM10 SNX9 GAMT GSN ARFIP2 DDB1 CA2 RSU1 DIRAS2 TUBB MCAM NIPSNAP1 RAB11B CD9 DIP2B GJA1 STXBP5L GRM3 GNA13 ATP5PF GSPT1 OXCT1 NIT1 NDUFS3 KPNA4 SBF1 ALAD MMAB DBT RAB21 ICAM5 SLC25A22 RPS27 PPP1CB TBCC VDAC2 DUT AASDHPPT DNM2 MDH2 MLC1 TMSB10 MAG RAB18 HIBADH CMAS ARHGDIA HADHA ACTN4 SNU13 CAMK2A DNPEP G6PD EPB41L3 HMGN2 ACO2 PPM1H NDUFB8 MTDH COPS7A NPTN UCHL1 COX7A1 ARL1 YWHAQ MESD FKBP1A MYH9 GNG5 NUDCD3 ARPC5 PLAA FKBP3 RPS19 SLC25A13 EPB41L1 RPSA PDHX HNRNPH1 HINT3 ACTR1B SLC60A1 PAFAH1B1 LCP1 VAPB GRPEL1 HOMER1 KIF5B HPCA AP2S1 NDUFS8 GSTP1 RANGAP1 ATP5PB IPO5 BCKDHB SLC24A2 EIF4G1 KGD4 MSN KCTD12 CRMP1 LGI3 H1-4 CA4 CFL2 MLF2 MT-ND2 FERMT2 PFDN5 HSPA4 UBE2N CORO1C ALDH2 COPS5 CRKL DNM1L EMD PMPCB TALDO1 GNB2 CASKIN1 MYO18A HNRNPL CALU ALDH1L1 OAT ADRM1 PAK1 STIM1 SRM GABRA1 EIF3F AP3B2 PSMA7 NUCKS1 PC LYSMD2 TECR CLDN11 AGT ATP5F1A NDUFAB1 WDR44 NDRG3 PPP2R5B RBMX SNX5 LYRM4 SHC3 SSBP1 WDR82 HTT VPS45 PNPO VPS33B YARS1 COL4A2 EIF3A CADM1 NIT2 PRKCB LAMTOR5 PPM1A AGPAT3 OGDH RPS16 SNAP29 DPYSL5 RUFY3 TPPP EIF2S1 UQCRFS1 FABP7 RPL15 SYT2 FBXO2 TLN1 BROX PFDN4 STOML2 ATP9A RBM14 IARS2 SLC25A46 S100A1 PICK1 PTRHD1 COX7A2 UBQLN2 HINT2 NCKIPSD SNRNP70 CRACDL EPDR1 ARL2 ABAT RDH14 EIF2S2 HNRNPF SERPINB6 RPS24 ADD2 ME3 CUL4B VTA1 NUDT21 SDHA PFDN2 PRPF19 CD82 SAFB PPP3CA HSBP1 CAPZB GATM ENDOD1 PGP C2CD2L MAP6D1 MT-ATP6 GLUL SLC30A3 RCN2 JAM3 EIF3M MGST3 WDR7 ARPP19 PACSIN1 THNSL1 SET NMT1 TMX3 GLG1 TMX4 NDUFS1 OSBP MVD NDUFA13 TMOD2 COASY CPPED1 GLS ACSS1 EXOC2 RABGAP1 PTGES3 NDUFV2 SSR4 FUBP1 UBR4 NUDT5 EPHX1 STX12 ETHE1 EIF4A1 CAP2 ISOC1 EEF1G NUDC NDUFC2 ACTR10 ACYP1 TUBB2A CAMK1 PSMC1 AK1 PAK2 CDS2 PLXNB2 DDX6 ANKS1B TLN2 ARPC2 CCT4 APOL2 SYN3 NIPSNAP3A PIN1 CLSTN1 ACO1 RAB7A MFN2 TPD52 GLUD1 EIF5 KATNAL1 TCEAL6 BCAN WASF3 MMUT PPP1CA RAB11FIP5 NUDT3 DAG1 PPP1R21 FGA S100A6 VBP1 CKMT1A PLCD3 ILF3 ARHGAP1 HDGF RPS17 ADSS2 CARHSP1 VPS29 GNB1 RAB23 RAB27B GIPC1 ACTR1A ATP6V1G1 HBB GDAP1L1 TMEM65 GRIPAP1 WARS1 ATG3 NAGK PPIL1 RHOA MECP2 RANBP6 GNA11 EIF2AK2 KYAT3 HIBCH GNAQ PTBP2 GPX1 MAT2B PGM3 PGLS GCLC CAMK4 SLC6A7 S100A11 PPIF NDUFA8 EIF2B1 ARPC1A DGLUCY DMAC2L SFXN3 NCK2 GOT2 HPCAL1 ARPC3 TXNL1 ABI2 HEPACAM STX1B PLXNA1 GLO1 MAOA CDK5 UFC1 IDH3A PHYHIPL PCMT1 MARCKSL1 ADAP1 NONO DNAJA2 HSPA12A NEDD8-MDP1 HNRNPH2 ANXA11 SLC1A3 BDH1 CYRIB NDUFA2 RAB5B LRRC47 STK38L RAP1A KPNA6 GNG4 CNTN1 SEMA4D RALB IRGQ SLC1A4 ALDH4A1 ATP6V1C1 PDAP1 FGF1 STAT3 PCBP1 GRIN2B CYCS LY6H CAPZA1 STXBP3 NTM TOM1L2 AGFG1 SHMT2 CNTNAP2 CISD1 RPL10A MTOR NUMBL IST1 ACP1 HIGD1A DYNC1LI2 BTF3L4 ANKFY1 PSMD9 MAPRE1 SRP72 BCAS3 PREPL RPL36 RPL23 SLC2A1 TRIM28 SRGAP3 CLEC2L IMMT NPTX1 PI4KA IDH1 SRSF4 FAM81A GART PPA2 AARS1 FYN PSMD7 SUCLG1 KLC2 CIRBP CLVS2 SVIP ATP6V1F ARFGEF3 PSMD6 RAP1GAP SNAP25 RPS28 VAMP1 XRCC5 INA KCTD16 GYG1 PAFAH1B2 GYS1 SYNGR3 GNAI2 CALM1 WDFY1 GSR RRAS TCEAL3 MAP2K4 AGL PFDN6 C3 PFKP TXN2 PCP4 SNRPD3 RPL7 ATP6V0A1 PIK3R4 RABEP1 BTBD8 CHGA PSME2 SYT7 SEC22B BASP1 ATG7 PIP4K2B A2M FAHD2A TXN BLMH CALR NEGR1 DYNC1H1 CRYM SLC32A1 PSMA2 HSPA9 HPCAL4 HNRNPD ARPC4 NAPB HECTD4 TF TUBB4B EIF1 SH3BGRL2 ALDOA CKAP5 KCNAB2 RPL4 UQCRQ GNAS RAC1 PPM1B SIRPA NUTF2 RAB10 NUDT2 NT5DC1 ABHD16A RPL23A NDUFS4 EPHA4 PNP TTLL12 ISCU SEC13 PTPRE OGDHL KIFBP MIF WIPF2 MT-ND5 ATP1A2 SNRPN H2BC21 ANK3 AGAP1 SERPINA3 DUSP3 RPS20 ATPAF1 ETFB RFTN1 GPRIN1 TXNDC17 PALM SNTB1 COA3 PSMA1 BCAT1 METAP2 NDUFB9 DCLK1 EHD3 GAP43 CSNK2A1 PRDX2 MT-CO1 GANAB VSNL1 TAGLN BSCL2 HP MACROH2A1 SPTAN1 TFAM SPART CPNE6 IDH3B NDUFS7 ALDH3A2 ATP6V1G2 UQCR10 GNAO1 CAPG CYC1 LGI1 GPR158 ITGAV CAB39 GRB2 PDCD5 TOM1 PSMB2 MAP6 FAM171A1 FSD1L SRGAP2 LASP1 UBL4A NPY TBCA FTO DYNLL1 GRIA3 NFASC ENAH STOM VPS50 PGRMC1 CPNE5 EXOC5 AGK NDUFA6 WDR37 VCPIP1 HNRNPA0 OLA1 TUBB6 PSMA4 UBE2K EIF3J DLAT PDHA1 DNAJA1 TJP2 LGALS3BP HNRNPUL2 PLIN3 ATP5PO ASS1 AP2M1 NECTIN1 NSFL1C ACLY PSMD3 ANXA5 SYN2 PADI2 TIMM44 LINGO1 STAT1 CTPS1 DNM3 ARF5 GPM6B NUCB1 NDUFB11 LCMT1 CADPS SRPK2 NEFM TOLLIP CP HARS1 ACTN1 PGK1 RTRAF ARHGAP35 DDX3X TBCE MAP2K1 HEBP2 KCNA2 PLD3 USP5 PDXK ROGDI TPPP3 WASHC5 POMGNT2 STMN2 CHMP2A ROCK2 PITPNA SNCG DARS2 KIF3A PCCB ARFGEF2 CDC42BPB TOMM22 DENR AP2B1 HDHD3 AMPH HACL2 TIMCC LONP1 PRKAR1B ANXA3 COPS7B CAMKK1 TAF15 AHNAK SLC25A18 DDX5 BPHL FUS GLRX HBD PRPSAP2 ARL8B NBEA APOD EEF1A1 ANKRD29 EHD1 SRP9 BCL2L13 RUVBL1 DNAJB4 GPD1 CHCHD6 MFF ABCD3 AP1S1 FARP1 PHGDH TNPO1 DHX9 CNTNAP1 CAPN2 GUK1 PYGB ACOX1 UBE2V2 GNG2 LANCL2 ACBD7 APMAP ARF3 EIF4A3 GNAI1 USO1 RAB1A EEA1 NAPG ACAD8 PANK4 RPS27L DCTN1 SNX30 FECH RRAGA THOP1 INPP1 PRDX1 EFTUD2 ETFDH ENO1 CAST S100A10 CPT2 SYN1 TMEM126A RAB3D PRKAA1 BLVRA HNRNPU AP2A1 DDX1 EXOC8 EIF1AX EEF2 SMS CORO1B C1QC CPLX2 CAND1 CMBL PLP1 GUCY1A2 SLC27A4 SMAP2 SGTB HSPE1 NDUFB3 ITPKA MCCC2 GGT7 SLC4A1 HDHD2 ATP1B1 NOVA2 SCRN1 KIF3B MFSD6 PSD3 RAB12 PGM2L1 WDR77 TCEAL5 PIR PLCL1 CDKN1B ELAVL1 APOA1 ACAT1 PRPS1 MCCC1 CHCHD3 DPM1 HSPA4L RPS3 SEC23A CARMIL2 SV2B ARF4 PHB1 SERINC1 HSPB1 GMFB SPTBN1 CYRIA DAAM2 TMPO PTGDS EEF1E1 AK3 EPM2AIP1 RPS10-NUDT3 MXRA7 HINT1 RAP2B RPS18 ECI2 CCDC6 SF3B1 MT-ND1 PCBD1 AKR1C1 PLPBP FIS1 GABRB1 AHSA1 PSMB6 VPS18 SACM1L TBC1D10B BAIAP2 RPLP1 NF1 RPS13 ATP1A1 ME2 SLC25A6 PPA1 MCU VDAC1 SLC25A3 FUNDC1 NFS1 EXOC1 SNX6 CYB5R3 ALDH1B1 ECHS1 AAK1 SCN2B PFKL TPM1 HSPA8 ACTR3B PAFAH1B3 B4GAT1 TPRG1L RAB14 TBCB PSMB4 ALYREF ALDH9A1 WASF1 HNRNPR WDR1 MIA3 COPS2 TIMM13 PSMD11 LDHA PTGR3 ARHGEF12 MBLAC2 ORM1 PTGES2 ANK2 HDGFL3 MTHFD1 ARHGEF2 TCP1 VARS1 MAOB HSP90AB1 DCXR HSPA5 MAPT ARHGAP26 MTRES1 PSMB7 SLC8A2 S100A13 GNB4 MPI VPS26B NDUFAF2 DYNLL2 ENOPH1 ATP2A2 CCT3 GNAI3 EEFSEC SH3GL2 CZIB CCK PPID ME1 TPM3 RAB5C TXNDC12 ANKMY2 AVL9 HAPLN2 EGFR PPP6C GLRX3 ATP6V0D1 RBBP9 AP1M1 SORD PDXP CNDP2 ECH1 SFXN5 AHCYL1 HNRNPA2B1 MTCH2 RDX COPS3 ABR CLIC1 PMPCA CAP1 NRXN3 ATCAY ATAD1 RPS23 AP1G1 ZC2HC1A VDAC3 HMGB2 SYT1 PPP2R5E RAB2A NDUFV3 HAPLN4 MTFR1L KRT1 NEFH HSPG2 GOT1 ADAM23 TTC7B BOLA2 ATIC CA1 RPL19 EIF3G GNPDA2 TUBA4A PGAM1 JPT1 ABRACL COPB2 SUCLA2 CAPZA2 PLPP3 CISD2 USP9X RNPEP MPRIP CTNNA2 NDUFA7 THY1 H3-7 ANXA4 RPL21 PPP2CB L1CAM COTL1 SAMM50 RPS11 MLEC CDH2 LRPPRC TRIM3 ARCN1 NCAM2 PTPRZ1 SNX4 PSMA6 PMVK UQCR11 TST CAV1 APOO GPC1 KRAS RPS26 DIRAS1 UBE2M TPM4 ATP5MK PPP1R1B SFXN1 TSG101 ATP6V1A TUBA1B PLS3 LRRC59 SCAMP3 UBA6 LAMC1 PRRT2 FABP3 PARK7 LRPAP1 COX6A1 CHL1 ACAN COQ3 S100B NRBP2 CBR1 NUCLEOLIN NCKAP1 PCYT2 CAPRIN1 CRIP1 NADK2 CNN3 RPS8 NAP1L4 PHPT1 BBOX1 ILK MYH14 APOE CLIP2 PSMC3 IPO9 TMT1A GDI1 CTSB TTYH1 MAP1S SGIP1 FASN HYOU1 KPNA1 GABBR2 TKFC NCOA7 TWF2 ATP2B1 GBE1 PGAM5 PFKM ADIRF ATP6AP2 UBXN6 PDK3 MKKS WFS1 SNTA1 DLST ADAM10 ARF6 NDUFA11 GNL1 RAB8A GAA OCRL POR CNP DPY30 KPNA3 SNRPD1 TMOD1 GGCT CDC50A ALDH5A1 SV2A LSAMP CTNNB1 ACADVL CACNG3 RPL12 RAB2B HPX NAMPT NIF3L1 EIF4H CEP170 GAD1 HSDL2 KHDRBS3 RARS1 MACROD1 QKI RABL6 RNH1 PCCA SH3GL1 IDH2 PPIB NLGN2 ASPA OTUB1 SLC2A13 PFN2 NDUFS2 COPA RPH3A C4A HNRNPA1 COX5A NT5DC3 DOCK3 LYNX1 RPL3 PPP1R7 NEFL POTEE TTR CORO1A SARS2 STK24 DGKB CACNA2D1 FARSA PCYOX1 MAP2K2 DCTN4 COX6B1 SUB1 NRGN NEO1 TIMM8A EIPR1 RAD23B ENPP6 PGAM2 SRR DCAKD ACTB YWHAZ DHX15 WASL SND1 CYB5A PBXIP1 FAF1 TNS1 SPARCL1 ITFG1 SRSF1 DPP7 RDH13 GRHPR MPST CADM2 PRPF8 H3-3B FTL EHD2 ATP6V1H MAP1A ERI3 PCSK1N RELCH COXFA4 CHMP7 CAVIN1 CHMP1B ETFA PPFIA4 RAPGEF2 LETM1 NDUFA12 PLCB1 MAPRE3 CRIP2 OGA ALB SNX12 RPLP2 EVL AQP4 ADH5 SKP1 PPP2R2A PACSIN2 ALDH1A1 TNR GAD2 PHACTR1 HSPA2 ECPAS EPRS1 CHMP4B XPO1 APEX1 ATP5MG PA2G4 NDUFA5 NPLOC4 SCCPDH GLRX5 NDUFA9 TSFM TOMM70 RPL7A RPS12 NDRG2 FIBP WIPI2 HBA2 RMDN3 H4C1 GSTM5 EEF1B2 EIF5A SCG2 SPTBN4 LIN7C COX5B MIX23 ZFYVE21 DPYSL4 PLXNA4 STXBP5 GPX4 YWHAH GCDH NECAB1 MAP1B ACOT7 ACAT2 APEH SERPINA1 GRK2 MATR3 GK GSTK1 GCLM AIP AGAP2 LMBRD2 MAP1LC3B GPS1 MARCKS MYO1D NUDT4 CHMP6 ADAR GSTM2 BRCC3 AUH DDAH1 CALB1 ALDH7A1 ARPC5L ESD RAB22A PKM ATP5ME LYPLA2 ERH PLEKHA1 EIF3K ADCYAP1R1 TACO1 HK1 YARS2 RAB4A IVD TPM2 SURF4 NDUFB1 CHDH RCN1 OGT RPL32 SLC2A3 TOMM40 RAB39B HSPA6 XRCC6 NCDN FKBP2 SERPINI1 GNG3 MRAS VPS16 YKT6 PSIP1 FBXO41 YWHAE LAMB2 RPS2 SNRNP200 APPL1 LDHB CNTN2 NPTXR COX7C SAR1A SFPQ NGEF CTNND2 NDRG1 SLC6A17 REEP5 ERLIN2 TARS1 ATP1B2 CYB5R1 TPR SRSF3 FABP5 ELAVL4 PRKDC OSTF1 ACAD9 VPS35 ZMPSTE24 CHP1 EXOC4 PRODH FKBP4 FAF2 PPIL3 C1QBP SUCLG2 GAPDH CARM1 ANXA7 SRCIN1 AGRN SYNGR1 ASRGL1 FHL1 TKT PGM1 TPP2 BDH2 DYNC1I1 DBN1 RPS3A ARL6IP5 RAB3GAP2 ERP29 DYNLT3 COX4I1 EIF3C STK39 CCT6A OXR1 SSB S100A16 SLC25A1 IGSF8 DNM1 HSDL1 PRNP STX7 UPF1 SELENOW SORT1 CPNE3 MTCL3 PRAF2 PTP4A2 HADH ATP5F1D CUL5 STMN3 UQCRC1 COX7A2L F3 PSMB5 DDT NEBL RPA3 STAM ANXA2 HNRNPAB SH3GL3 FSCN1 BLVRB PARP1 HNRNPK RAB6B RGN FBXL16 GABARAPL1 PCDH1 DECR1 NME3 RTN3 PRXL2A STX1A PSME1 DKK3 SLC8A1 NIPSNAP2 TBC1D24 GNG10 DARS1 PSAT1 SH3BGRL CTTN TTC1 VPS4A PDIA4 GAK ATP6V1B2 KBTBD11 GPI SRP14 CALB2 PEBP1 HSPD1 STXBP6 FH ABHD14B PDE1A ADPRS TMEM11 PPME1 CBR3 PTGR2 PSMD13 SYP PPIA TRAPPC3 ALDOC SNX3 COMT PSMF1 IQGAP1 TUBB2B SGTA STRN3 ACTR3 RAB9B BRAF UQCRB QDPR PPM1E TUBA1A LZTFL1 SLC6A1 VAT1L RPS27A RPL13 LMNB1 MTPN RPS6 BANF1 TMEM33 MTSS2 MGLL ARL3 CLIC4 BIN1 FXYD6 NCAM1 SOD1 CTSD AKR1A1 EFHD2 CST3 PTK2B RASA1 IDH3G OMG MT-ND4 GPD1L RPN1 RPA2 GIT1 DLD CYFIP1 RAB3C FLOT2 NAXD PSMC4 RAB1B UBA1 RBBP4 PABPC4 HSD17B12 MAPK10 CPNE4 TUBB3 PLCXD3 ANXA6 PSMB1 VCP UQCRC2 ATP5IF1 PFDN1 HDLBP FDPS HRAS PSMD2 PDCD6 GSK3A RPL6 RPS25 AP2A2 VAPA TMSB4X SLC9A6 DTD1 OXSR1 LTA4H SIRT2 MAPK1 VIM NDRG4 PLCD1 LRRC40 ARL15 NCAN SCAMP1 IGSF21 ITSN1 GNB5 GPR37L1 P4HB CS GFAP DSTN COPS4 ATP6V0D2 PSMB3 GSTO1 CLTB STIP1 FLOT1 RALA PHYHIP UBA2 GPD2 SLC25A12 MVP NOP58 SH3GLB2 TWF1 PTMS PDIA6 PPP1R11 VCL SF3B3 ATP2B4 CRYL1 LRRC8A VAC14 SDHB SLC17A6 GLOD4 PTPN23 SLC4A4 LMNB2 NDUFS5 ERC2 CBS PEPD MAP1LC3A SPR IPO7 AHCYL2 RHEB CUTA PSMC6 STUB1 PRXL2B PYGM HSD17B4 NECAB2 FGB RPA1 ATAD3A ABHD10 ACSL6 ATP6AP1 CAMSAP3 HPRT1 KPNB1 BRK1 PRKACA VGF HNRNPA3 CSTB RPL29 ATP5PD CLPB ERO1A ACSL3 PRDX6 NDUFAF4 PPT1 HNMT EIF4B HGS SLC1A2 BPNT1 ANXA1 PRKCG PTPRA TMED2 DNAJC11 MTCH1 CD47 PDK2 EEF1A2 SCFD1 SOD2 ALCAM RAPGEF4 TBCD BRSK1 RAN DYNC1LI1 DPYSL3 RHOG MOG RPS21 SLC25A4 ACTG1 LGALS3 CSNK2A2 CADM3 CHGB NCS1 FN3KRP AK4 PSMD12 CAMK2B GNPDA1 MECR MRPS27 RAB3A PRKCA LYRM7 PCYOX1L H1-10 CANX TPT1 CSNK2B PDIA3 MAPK3 PPP2R1A ACTN2 MAP2 PSMC2 RPS9 GCSH RPS14 AP3M2 CDC42 EFR3B LGALS1 NEDD8 PRDX5 CKB RPLP0 DCPH1 RTCB UFL1 RACK1 CDC37 ATP6V1E1 CNRIP1 INPP5A DNAJA3 PRKAR1A CEND1 RABGGTA PGM2 GATD1 CAPNS1 NANS NDUFV1 LRP1 FSD1 GSTM1 DDX39B CADM4 SCO1 GRM2 FN3K MYL6B RUVBL2 DYNLRB1 CKAP4 CYB5R2 KIAA0513 PSMD14 EPN3 UQCRH BSN GJB6 IMPA1 TGM2 CPE SCAMP5 DCTN6 BUB3 EIF3E FAIM2 GDAP1 SNRPA ITPA ATL1 TAGLN2 AJM1 RHOB RPL9 ST13 TIMM9 CASK AIMP1 STMN1 TUBB8 EIF3I RAB35 NDUFA10 GSS HSP90B1 SRPRB SACS PRKAR2B MAL2 GDI2 CACNA2D3 RPN2 CBX3 FHIT RTN1 COPB1 ERP44 DNAJC5 INF2 LIN7A CAPN5 EIF3B MAP4 AHCY CNBP GFUS BCAP31 LAMP1 SNRPD2 NDUFB7 BAG3 VAT1 MT-ATP8 RPL22 SEC24B MYO5A MAT2A FARSB PFAS RPL17 GAS7 LGALSL SLC30A9 GNG12 EXOC6B TRAP1 STXBP1 COX6C TUBB4A MYL12A NARS1 RBP1 CORO2B RPL5 HSD17B10 GLIPR2

Column: NIHMS1710525-supplement-Table_S2.xlsx-Gene-Uni-Module-Module; NIHMS1710525-supplement-Table_S4.xlsx-All-Cohorts
Caption: modules, microglia/endothelial cells (C10 module), astrocytes (C8 module), and oligodendrocytes (C5 module) (Figure 2B; **Table S2**)
Genes (8): C4A C6 C3 C5 C9 C7 C12orf57 C2
